Paper: PMC6294736
Gene lists read by software from the paper's tables and supplementary files (Rummagene). Names were converted to human gene symbols, whatever the organism studied; row order is not kept.

Column: 41380_2018_87_MOESM2_ESM.xls-STable3a_Genes_in_regions-Unnamed_9
Caption: Dataset 1
Genes (283): ABCC1, ABCC6, ACSM1, ACSM2B, ACSM3, ACSM5, ACTRT3, ADAMTS6, AHSP, ALDOA, ANKRD13C, ANKS4B, APOBR, AQP8, ARHGAP17, ARL6IP1, ARMC5, ASPHD1, ATP2A1, ATXN2L, BCHE, BCKDK, BCL7C, BOLA2, C16orf54, C16orf82, C4orf46, CACNG3, CAPN2, CAPN8, CCDC185, CCP110, CD180, CD19, CD2BP2, CDIPT, CDR2, CENPK, CFAP119, CHP2, CLDN11, CLEC19A, CLN3, CNIH3, CNIH4, CNTN5, COG7, COQ7, CORO1A, COX6A2, CRYM, CTF1, CTH, CTSC, CWC27, DCTN5, DCTPP1, DCUN1D3, DEGS1, DEPDC1B, DIMT1, DNAH3, DOC2A, EARS2, EEF2K, EIF3C, EIF5A2, ELOVL7, ERBIN, ERCC8, ERI2, ERN2, ETFDH, FBRS, FBXL19, FBXO28, FIMP1, FNDC3B, FNIP2, FSTL5, FUS, GASK1B, GDE1, GDPD3, GEN1, GGA2, GLRB, GOLIM4, GP2, GPR139, GPR160, GPRC5B, GRIA2, GRM5, GSG1L, GTF3C1, HIRIP3, HS3ST2, HS3ST4, HSD3B7, HTR1A, IGSF6, IL21R, IL27, IL4R, INO80E, IPO11, IQCK, ITGAD, ITGAL, ITGAM, ITGAX, ITPRIPL2, KAT8, KATNIP, KCNS3, KCTD13, KDM8, KIF22, KIF2A, KNOP1, KRABD5, LAT, LCMT1, LDAF1, LRRC31, LRRC34, LRRC40, LRRC7, LRRC70, LRRIQ4, LYRM1, MAPK3, MAST4, MAZ, MECOM, METTL9, MOSMO, MSGN1, MVP, MYL11, MYNN, NDUFAB1, NDUFAF2, NFATC2IP, NLN, NOMO2, NOMO3, NPIPB3, NSMCE1, NUPR1, NVL, ORAI3, OTOA, PAGR1, PALB2, PASD1, PDCD10, PDE4D, PDILT, PDZD9, PHC3, PHKG2, PLD1, PLK1, POLR3E, PPID, PPP4C, PPWD1, PRKCB, PRKCI, PRR14, PRRT2, PRSS36, PRSS53, PRSS8, PYCARD, PYDC1, QPRT, RAB38, RABEP2, RAPGEF2, RBBP6, RGS7BP, RNF180, RNF40, RPL22L1, RPS15A, RUSF1, RXFP1, SAMD7, SBK1, SCNN1B, SCNN1G, SEC62, SEPHS2, SEPTIN1, SERPINI1, SERPINI2, SETD1A, SEZ6L2, SGF29, SGTB, SH2B1, SHISAL2B, SI, SKIL, SLC2A2, SLC5A11, SLC5A2, SLC7A14, SLITRK3, SLX1A, SMC6, SMG1, SMIM15, SPMIP2, SPN, SPNS1, SRCAP, SREK1, SREK1IP1, SRSF11, STX1B, STX4, SULT1A1, SULT1A2, SULT1A3, SULT1A4, SUSD4, SYT17, TAOK2, TBC1D10B, TBX6, TGFB1I1, THUMPD1, TLCD3B, TLR5, TMC5, TMC7, TMEM144, TMEM212, TMEM219, TNIK, TNRC6A, TP53BP2, TP53TG3, TP53TG3B, TP53TG3D, TRAPPC13, TRIM23, TRIM72, TUFM, UBFD1, UMOD, UQCRC2, USP31, VKORC1, VPS35L, VSNL1, VWA3A, WDR26, XPO6, XYLT1, YPEL3, ZBBX, ZG16, ZKSCAN2, ZNF267, ZNF48, ZNF629, ZNF646, ZNF668, ZNF688, ZNF689, ZNF747, ZNF764, ZNF768, ZNF771, ZNF785, ZNF843, ZP2, ZSWIM6

Column: 41380_2018_87_MOESM2_ESM.xls-STable3b_dbGAP_associations-Associated_dbGAP_mental_health_and_behaviour_traits_p_1_x_10-5
Caption: Dataset 1
Genes (51): ABCC1, ACSM1, ADAMTS6, BCHE, BCKDK, C16orf82, CAPN2, CHP2, CLDN11, CNIH4, CNTN5, EEF2K, EIF5A2, ERCC8, FNDC3B, FSTL5, GPR139, GRM5, GSG1L, HS3ST2, HS3ST4, IPO11, ITGAL, ITPRIPL2, KCNS3, KCTD13, LRRC7, MAST4, MECOM, MOSMO, MYNN, NPIPA7, PALB2, PDE4D, PRKCB, PRKCI, PRSS53, RAB38, RAPGEF2, RBBP6, RNF180, SI, SREK1, SYT17, TMC5, TNIK, USP31, VSNL1, XYLT1, ZNF646, ZSWIM6

Column: 41380_2018_87_MOESM2_ESM.xls-STable6a_chr1qTop-Unnamed_9; 41380_2018_87_MOESM2_ESM.xls-STable6a_chr1qTop-Unnamed_11
Caption: Dataset 1
Genes (7): CAPN2, CAPN8, CNIH3, FBXO28, NVL, TLR5, WDR26

Column: 41380_2018_87_MOESM2_ESM.xls-STable6a_chr1qAll-Unnamed_9; 41380_2018_87_MOESM2_ESM.xls-STable6a_chr1qAll-Unnamed_12; 41380_2018_87_MOESM2_ESM.xls-STable6a_chr1qAll-Unnamed_13; 41380_2018_87_MOESM2_ESM.xls-STable6a_chr1qAll-Unnamed_31; 41380_2018_87_MOESM2_ESM.xls-STable6a_chr1qAll-Unnamed_33
Caption: Dataset 1
Genes (12): CAPN2, CAPN8, CCDC185, CNIH3, CNIH4, DEGS1, FBXO28, NVL, SUSD4, TLR5, TP53BP2, WDR26

Column: 41380_2018_87_MOESM2_ESM.xls-STable6a_chr1qAll-Unnamed_10
Caption: Dataset 1
Genes (11): CAPN2, CAPN8, CCDC185, CNIH3, CNIH4, DEGS1, FBXO28, NVL, TLR5, TP53BP2, WDR26

Column: 41380_2018_87_MOESM2_ESM.xls-STable6a_chr1qAll-Unnamed_11
Caption: Dataset 1
Genes (11): CAPN2, CAPN8, CNIH3, CNIH4, DEGS1, FBXO28, NVL, SUSD4, TLR5, TP53BP2, WDR26

Column: 41380_2018_87_MOESM2_ESM.xls-STable6d_chr5qAll-Unnamed_9
Caption: Dataset 1
Genes (23): ADAMTS6, CENPK, CWC27, DEPDC1B, DIMT1, ELOVL7, ERBIN, ERCC8, HTR1A, IPO11, KIF2A, MAST4, NDUFAF2, NLN, PDE4D, PPWD1, RGS7BP, RNF180, SGTB, SMIM15, SREK1IP1, TRAPPC13, ZSWIM6

Column: 41380_2018_87_MOESM2_ESM.xls-STable6d_chr5qAll-Unnamed_10
Caption: Dataset 1
Genes (13): CWC27, DIMT1, ELOVL7, ERBIN, ERCC8, HTR1A, IPO11, MAST4, NDUFAF2, NLN, PDE4D, RNF180, SGTB

Column: 41380_2018_87_MOESM2_ESM.xls-STable6d_chr5qAll-Unnamed_11
Caption: Dataset 1
Genes (22): ADAMTS6, CENPK, CWC27, DEPDC1B, DIMT1, ELOVL7, ERBIN, ERCC8, IPO11, KIF2A, MAST4, NDUFAF2, NLN, PDE4D, PPWD1, RGS7BP, RNF180, SGTB, SMIM15, SREK1IP1, TRAPPC13, ZSWIM6

Column: 41380_2018_87_MOESM2_ESM.xls-STable6d_chr5qAll-Unnamed_12
Caption: Dataset 1
Genes (19): ADAMTS6, CD180, CENPK, DEPDC1B, DIMT1, ELOVL7, ERBIN, ERCC8, HTR1A, IPO11, KIF2A, MAST4, NDUFAF2, NLN, PPWD1, RGS7BP, SGTB, SHISAL2B, SMIM15

Column: 41380_2018_87_MOESM2_ESM.xls-STable6d_chr5qAll-Unnamed_13
Caption: Dataset 1
Genes (25): ADAMTS6, CD180, CENPK, CWC27, DEPDC1B, DIMT1, ELOVL7, ERBIN, ERCC8, HTR1A, KIF2A, LRRC70, MAST4, NDUFAF2, NLN, PDE4D, RGS7BP, RNF180, SGTB, SMIM15, SREK1, SREK1IP1, TRAPPC13, TRIM23, ZSWIM6

Column: 41380_2018_87_MOESM2_ESM.xls-STable6d_chr5qAll-Unnamed_31
Caption: Dataset 1
Genes (9): DEPDC1B, DIMT1, ELOVL7, ERBIN, IPO11, MAST4, NDUFAF2, PDE4D, SMIM15

Column: 41380_2018_87_MOESM2_ESM.xls-STable6d_chr5qAll-Unnamed_33
Caption: Dataset 1
Genes (12): DEPDC1B, DIMT1, ELOVL7, ERBIN, IPO11, KIF2A, MAST4, NDUFAF2, PDE4D, RGS7BP, SHISAL2B, SMIM15

Column: 41380_2018_87_MOESM2_ESM.xls-STable6e_LOD2Regions-Unnamed_9; 41380_2018_87_MOESM2_ESM.xls-STable6e_LOD2Regions-Unnamed_11
Caption: Dataset 1
Genes (16): ANKS4B, CACNG3, DNAH3, FSTL5, GGA2, GPR139, HS3ST4, MECOM, PALB2, PDILT, PRKCB, RBBP6, SCNN1B, SCNN1G, WDR49, ZBBX

Column: 41380_2018_87_MOESM2_ESM.xls-STable6e_LOD2Regions-Unnamed_13
Caption: Dataset 1
Genes (7): ARHGAP17, CLN3, METTL9, MOSMO, NFATC2IP, RBBP6, TNRC6A

Column: 41380_2018_87_MOESM2_ESM.xls-STable8a_FuncAnnotat_Missense-Unnamed_6
Caption: Dataset 1
Genes (8): AIDA, CAPN2, CNIH3, GRM5, NOX4, RAB38, TLR5, WDR26

Column: 41380_2018_87_MOESM2_ESM.xls-STable8b_FuncAnnotat_chr1q-Unnamed_6
Caption: Dataset 1
Genes (11): AIDA, CAPN2, CCDC185, CNIH4, DNAH14, ENAH, FBXO28, NVL, TLR5, TP53BP2, WDR26

Column: 41380_2018_87_MOESM2_ESM.xls-STable8c_FuncAnnotat_chr11q1-Unnamed_6
Caption: Dataset 1
Genes (5): CTSC, GRM5, NOX4, RAB38, TMEM135
